Gene lists read by software from the paper's tables and supplementary files (Rummagene). Names were converted to human gene symbols, whatever the organism studied; row order is not kept.

Genes (7): C5, C2, C3, C6, C9, C7, C4A
Column: 12951_2025_3318_MOESM1_ESM.docx-4-Unnamed_0

Genes (5): CENPX, ACKR2, MAB21L3, DIO2, UBA7
Column: 12951_2025_3318_MOESM1_ESM.docx-5-No

Paper: PMC11921543
